Paper: PMC4171773
Gene lists read by software from the paper's tables and supplementary files (Rummagene). Names were converted to human gene symbols, whatever the organism studied; row order is not kept.

Column: gmb-37-500.pdf-1-Gene
Genes (6): ACTB, DNMBP, EEF1A1, GAPDH, H6PD, RPL8
